Paper: PMC8573338
Gene lists read by software from the paper's tables and supplementary files (Rummagene). Names were converted to human gene symbols, whatever the organism studied; row order is not kept.

Column: DataSheet1.docx-0-Unnamed_0
Caption: Click here for additional data file
Genes (7): IL13 IL17A IL4 IL5 IL6 SOCS3 STAT3
